Paper: PMC4531049
Gene lists read by software from the paper's tables and supplementary files (Rummagene). Names were converted to human gene symbols, whatever the organism studied; row order is not kept.

Column: v1.xml-Table_V-Markers
Genes (13): CCND1 CLSPN MKI67 MCM2 MIB1 MCM6 WT1 MCM7 PLK1 FEN1 TOP2A PCNA CENPF
